Paper: PMC7301567
Source: Rummagene, which extracts columns of genes from supplementary tables. Genes are given as human symbols even where the study used another organism, and not in the table's order.

Column: 12964_2020_Article_585.nxml--Gene
Caption: Total RNA was extracted from the cultured MRC5 cells (2 × **1**)  Primers used for real-time PCRACTA2VIMCOL1A1TGFB1SMAD2SMAD3SMAD4SMAD7CTNNB1DKK1GSK3BLEF1AXINGRPGRPRHPRT
Genes (16): HPRT1, GRPR, GRP, SMAD2, SMAD3, SMAD7, DKK1, SMAD4, VIM, TGFB1, ACTA2, CTNNB1, AXIN1, GSK3B, LEF1, COL1A1
